Gene lists read by software from the paper's tables and supplementary files (Rummagene). Names were converted to human gene symbols, whatever the organism studied; row order is not kept.

Genes (5): PPARG, NEFM, MAP2, GAPDH, ASCL1
Column: nanomaterials-12-03116.nxml--Primer_Name
Caption: to obtain cDNA for qPCR analysis. The list of specific primers is given in **Table 1**  Primers with corresponding sequences used in the studyRunx2Col2PPARGNgn2NF-MNestinMAP2MASH1GAPDH

Paper: PMC9502655
